Paper: PMC6237764 (part 2 of 2)
Source: Rummagene, which extracts columns of genes from supplementary tables. Genes are given as human symbols even where the study used another organism, and not in the table's order.

Column: 41388_2018_400_MOESM8_ESM.xlsx-Notch_Genes_hyp-Genes_upregulated_2-fold_by_TMX-Notch_induction_in_Hypoxia
Caption: To assess how Notch induction of HIF2α affected gene expression globally, we activated Notch**1**  Supplementary File 1
Genes (714): A2M, ABCB6, ABCG1, ABI3BP, ACAD11, ACP3, ACP5, ACSS1, ADA, ADAM22, ADAMTS12, ADAMTS14, ADAMTS15, ADCYAP1R1, ADGRA2, ADGRF4, ADGRF5, ADORA2B, ADPRH, ADRA2C, AFAP1L2, AK1, AK5, ALKAL2, ALKBH6, ALPL, ALS2CL, ANKEF1, ANKRD1, AP2S1, APOE, APOO, ARHGAP24, ARHGAP26, ARHGAP28, ARHGAP36, ARHGEF17, ARHGEF6, ARMCX5, ARRB1, ARSJ, ASAH1, ASAP3, ATCAY, ATG9B, ATP2B2, ATRAID, ATXN7L1, B4GALNT3, BAALC, BAHCC1, BCAM, BCL6, BEX5, BMP2, BRSK2, BTNL9, C11orf96, C1GALT1, C1QTNF1, C1QTNF6, C1orf185, C2CD4A, C6orf136, C7, CA2, CA8, CACNA2D1, CADM3, CADM4, CADPS2, CAMK2N1, CAV1, CCDC102B, CCDC146, CCDC149, CCDC3, CCL1, CCM2L, CCNE1, CD300A, CD3D, CD59, CD69, CD82, CDC25B, CDC42EP2, CDC42EP5, CDH23, CDHR3, CDO1, CENPVL3, CFH, CHI3L2, CHMP4A, CHRNA7, CHST15, CILP, CKB, CLDN11, CLDN16, CLEC11A, CLIC2, CLN5, CLSTN2, CLU, CMKLR1, CNKSR3, CNNM1, CNOT12, COBLL1, COL12A1, COL23A1, COL26A1, COL27A1, COL5A2, COL5A3, COL9A1, CPE, CPZ, CROT, CSPG4, CXCL2, CXCL3, CXCL5, CXCR4, CYB5R4, CYGB, CYP26B1, CYP2J2, CYTH3, DAAM2, DAB2IP, DAGLA, DDO, DENND2B, DEPP1, DHRS3, DKK3, DLG4, DNAJC12, DNM1, DNM3, DOCK4, DTX1, DTX4, DUSP15, DUSP5, DZIP1, EBF1, EDNRA, EDNRB, EFCAB14, EFNB1, EGFLAM, EHD3, EIF1AD, EIF4A1, ELK1, ELOVL7, EMILIN2, EN2, ENC1, ENDOD1, ENOX1, ENPEP, ENPP1, ENPP2, ENTPD1, ENTPD2, EOGT, EPAS1, EPB41L1, EPB41L5, EPDR1, ERFE, ESM1, EXOC3L2, FABP4, FABP5, FAM110B, FAM163B, FAM186B, FAM222B, FAM234B, FAM89A, FBLIM1, FBLN2, FBLN5, FBXO2, FBXO44, FES, FGD5, FJX1, FKBP9, FLT1, FMO3, FMOD, FOXL1, FOXS1, FRAS1, FRMD8, FURIN, FZD10, FZD4, G0S2, GAA, GAB3, GADD45A, GADD45G, GASK1B, GBP4, GFRA2, GJB2, GLCCI1, GLT1D1, GLTPD2, GNLY, GOLGA7B, GORASP1, GPC1, GPHRA, GPM6B, GPR153, GPRC5B, GPRC5C, GPX3, GRAMD1A, GREB1, GRM4, GSKIP, GTF2H2C, GUCY1A1, GUCY1A2, GUCY1B1, HAPLN3, HBEGF, HECW2, HERC2, HES4, HES5, HEY1, HEY2, HEYL, HLA-DMA, HLA-DMB, HOATZ, HR, HSD11B2, HSPA2, HTRA3, HUNK, HYAL4, ID2, ID3, ID4, IFIT2, IFIT3, IFITM1, IFITM3, IFNGR1, IGDCC3, IGDCC4, IGF2R, IGFBP5, IGFBP7, IGFL1, IGFN1, IGLON5, IL12A, IL12RB1, IL18R1, IL1R1, IL2RB, IL2RG, IL33, IL34, IL4I1, IL7, INHBB, INO80B, INPP5K, INSR, IQSEC3, ISG20, ISYNA1, ITGA1, ITGA8, ITPR1, ITPRID2, ITPRIP, ITPRIPL2, JAG1, JAK2, JPH2, KAZN, KCNC3, KCNE4, KCNIP3, KCNK17, KCNK6, KCNN3, KIF21B, KLF9, KLHDC8B, KLHL2, KLK10, KNSTRN, KRT2, KRT5, KRT75, KYNU, LAMA4, LAMA5, LAMB2, LAMB3, LAMC1, LAMP3, LAMP5, LAMTOR5, LAYN, LDB3, LGALS9, LGMN, LGR4, LHFPL6, LHX2, LILRA3, LINGO1, LIPA, LIPG, LIPH, LMNTD2, LMO2, LMTK1, LONP2, LRRC1, LRRC55, LSAMP, LURAP1L, LYN, LYST, MAFB, MAP1LC3A, MAX, MCCC2, MCTP1, MDFIC, MED11, MEF2C, MEF2D, MELTF, MFSD2A, MGAT3, MGAT4C, MGP, MMP16, MMP25, MMP7, MOCS1, MORC4, MRPL50, MRPL53, MS4A8, MSX1, MT1X, MTFR1L, MTX3, MUC1, MYLK2, MYO1F, MYO7B, MYRF, N4BP2L1, NBPF4, NBPF6, NCALD, NCOA7, NDUFB8, NECTIN1, NES, NGF, NHEJ1, NHERF1, NID2, NMNAT2, NMU, NOTCH1, NOTCH3, NPAS1, NPAS2, NPHP3, NPL, NPR3, NPTXR, NPY, NR4A1, NRARP, NRG2, NSMF, NTNG1, NTNG2, NUP42, NXPE2, OAF, OBP2A, OGDHL, OLFM2, OPN4, PAEP, PAPSS1, PAPSS2, PAX6, PCBP3, PCDHB8, PCDHGC3, PCOLCE2, PCYT1B, PDE3A, PDE6B, PDGFRA, PDGFRB, PDZD2, PELI1, PGBD5, PGF, PGGHG, PHC1, PHLDA1, PI3, PIEZO2, PIGZ, PIK3R3, PIM2, PLA1A, PLA2G4A, PLAC9, PLD1, PLXDC1, PLXDC2, PLXND1, POLR3G, POMP, PON2, POPDC2, POU2AF1, POU2AF3, POU2F3, PPARD, PPEF1, PPFIA3, PPIF, PPM1K, PPM1L, PPP1R14A, PPP1R14C, PPP1R3C, PPP4R4, PPT2, PRAME, PRELID1, PREX1, PRF1, PRKCB, PRKG1, PRMT2IP, PROK1, PRR4, PRRX1, PRSS23, PSD3, PTCD1, PTGER4, PTGS2, PTH1R, PTP4A3, PTPRG, PTRH2, PTX3, PWWP3B, QRICH2, RAB24, RAB27B, RAB38, RAB3A, RAB3D, RAB43, RABGAP1, RADIL, RASA3, RASGRP2, RASL10B, RASL12, RBM4, RBM5, RDH14, RERG, RFX8, RGS3, RGS4, RGS5, RHOV, RIOK2, RIPPLY2, RMDN1, RND1, RNF122, RNF144B, RNF19B, ROBO1, ROR2, RSU1, RUNDC3A, RUNX3, S100A2, S100A3, S100A4, S1PR3, SAA1, SAMD14, SAP25, SARDH, SARM1, SAT1, SAXO4, SCARA5, SCARF2, SCG5, SCGB3A2, SDC2, SDSL, SEMA4C, SEMA5A, SEMA5B, SEMA6A, SEMA6C, SERINC5, SERPINA11, SERPINA12, SERPINA3, SFRP2, SH2B2, SHANK1, SHC2, SHC4, SHISA3, SIDT2, SLAIN2, SLAMF8, SLC12A2, SLC15A4, SLC1A4, SLC22A23, SLC24A3, SLC25A18, SLC25A45, SLC29A3, SLC2A1, SLC31A2, SLC37A1, SLC38A7, SLC40A1, SLC44A2, SLC46A3, SLC67A1, SLC6A12, SLC8A1, SLCO2A1, SLCO2B1, SMIM13, SMIM14, SMIM3, SMN2, SMOC2, SMURF2, SNAI2, SNAP91, SNRPA1, SNX4, SOD3, SORBS2, SOX1, SPARC, SPATS2L, SPN, SPNS1, SPON2, SPRY4, SRC, SRD5A3, SREK1IP1, SSH1, ST6GAL1, ST6GALNAC3, ST6GALNAC4, ST6GALNAC6, ST8SIA2, STARD4, STAT5A, STING1, STK3, STOM, STON1, STON1-GTF2A1L, STON2, STUM, STX16, SUCO, SULF2, SULT1A3, SULT1C4, SUPT20H, SUSD6, SV2C, SYP, SYT17, SYT3, SYT7, TACC3, TAFA5, TAP2, TBCEL, TBKBP1, TBX2, TBXAS1, TC2N, TCEA3, TCF7, TCTN3, TDO2, TFF1, TFF2, TFPI, TGFB2, TGFB3, TGFBR1, THBD, THBS3, THBS4, TIFA, TIMM10B, TM4SF19, TM6SF2, TMCC2, TMED7-TICAM2, TMEM150C, TMEM171, TMEM204, TMEM243, TMEM273, TMEM45A, TMPRSS3, TNFAIP6, TNFRSF21, TNFSF10, TNN, TNS2, TNS3, TOMM40L, TP53INP1, TP53INP2, TPK1, TPPP, TRAPPC14, TRIB2, TRIM22, TRIM39, TRIM5, TRIM6, TSC22D1, TSPAN1, TSPAN11, TSPAN12, TSPAN15, TSPAN9, TTF2, TTLL12, TTYH1, TTYH2, TUBG2, TWIST1, TYRP1, UACA, UBALD1, UBASH3A, UBD, UBE2W, UNC5B, UPP1, USB1, UXT, VANGL2, VCAM1, VPS9D1, VSTM4, WDR26, YRDC, ZBTB38, ZDHHC11, ZDHHC11B, ZFR2, ZG16B, ZNF33B, ZNF385A, ZNF385C, ZNF436, ZNF467, ZNF469, ZNF550, ZNF703, ZNF711, ZNF84, ZSCAN25, ZSCAN26

Column: 41388_2018_400_MOESM8_ESM.xlsx-Notch_Genes_Nor_and_Hyp-Genes_upregulated_2-fold_by_TMX-Notch_induction_in_Normoxia_and_Hypoxia
Caption: To assess how Notch induction of HIF2α affected gene expression globally, we activated Notch**1**  Supplementary File 1
Genes (483): A2M, ABI3BP, ACP3, ACP5, ACSS1, ADA, ADAM22, ADAMTS12, ADAMTS14, ADAMTS15, ADGRA2, ADGRF4, ADGRF5, ADORA2B, ADPRH, ADRA2C, AFAP1L2, AK5, ALKAL2, ALPL, ALS2CL, ANKRD1, AP2S1, APOE, APOO, ARHGAP24, ARHGAP26, ARHGAP36, ARHGEF17, ARHGEF6, ARRB1, ARSJ, ASAP3, ATCAY, ATRAID, ATXN7L1, B4GALNT3, BAALC, BAHCC1, BCAM, BEX5, BMP2, BRSK2, BTNL9, C11orf96, C1GALT1, C1QTNF1, C1QTNF6, C1orf185, CA8, CADM3, CADM4, CAMK2N1, CCDC102B, CCDC146, CCDC149, CCDC3, CCL1, CD300A, CD3D, CD69, CD82, CDC42EP2, CDH23, CDHR3, CENPVL3, CFH, CHI3L2, CHRNA7, CHST15, CKB, CLDN16, CLEC11A, CLIC2, CLSTN2, CLU, CMKLR1, CNKSR3, CNOT12, COL12A1, COL26A1, COL27A1, COL5A2, COL5A3, COL9A1, CPZ, CROT, CSPG4, CYGB, CYP26B1, CYP2J2, CYTH3, DAAM2, DAGLA, DDO, DEPP1, DHRS3, DKK3, DNAJC12, DNM1, DNM3, DOCK4, DTX1, DTX4, DUSP5, EBF1, EDNRB, EFNB1, EGFLAM, EHD3, ELK1, ELOVL7, EMILIN2, ENC1, ENDOD1, ENOX1, ENPEP, ENPP1, ENPP2, ENTPD1, ENTPD2, EOGT, EPAS1, EPB41L1, EPB41L5, EPDR1, ERFE, EXOC3L2, FABP4, FABP5, FAM163B, FAM186B, FAM222B, FAM234B, FAM89A, FBLIM1, FBLN2, FBLN5, FBXO2, FBXO44, FES, FGD5, FJX1, FKBP9, FLT1, FMO3, FMOD, FOXS1, FRAS1, FRMD8, FURIN, FZD10, GAA, GAB3, GADD45A, GASK1B, GFRA2, GJB2, GLT1D1, GNLY, GOLGA7B, GPC1, GPM6B, GPR153, GPRC5B, GPX3, GRAMD1A, GREB1, GUCY1A1, GUCY1B1, HBEGF, HECW2, HERC2, HES4, HES5, HEY1, HEY2, HEYL, HR, HSD11B2, HSPA2, HTRA3, HUNK, HYAL4, ID3, ID4, IFITM1, IFITM3, IGDCC3, IGDCC4, IGFBP5, IGFBP7, IGFN1, IL12A, IL12RB1, IL18R1, IL1R1, IL2RB, IL33, IL34, IL4I1, IL7, INHBB, INO80B, INPP5K, INSR, ISG20, ISYNA1, ITGA1, ITGA8, ITPRIP, ITPRIPL2, JAG1, JPH2, KAZN, KCNC3, KCNE4, KCNIP3, KCNK17, KCNK6, KIF21B, KLF9, KLHDC8B, KLHL2, KLK10, KRT2, KRT5, KRT75, KYNU, LAMA4, LAMB2, LAMC1, LAMP3, LAMP5, LAMTOR5, LAYN, LGALS9, LGMN, LHFPL6, LILRA3, LIPH, LMO2, LMTK1, LRRC1, LRRC55, LURAP1L, LYST, MAP1LC3A, MAX, MCTP1, MEF2D, MELTF, MGAT4C, MMP16, MMP7, MOCS1, MS4A8, MSX1, MT1X, MTFR1L, MTX3, MYLK2, MYO1F, MYO7B, NBPF4, NBPF6, NCALD, NECTIN1, NES, NGF, NHEJ1, NHERF1, NMNAT2, NMU, NOTCH1, NOTCH3, NPTXR, NPY, NR4A1, NRARP, NRG2, NTNG1, NXPE2, OBP2A, OGDHL, OLFM2, PAEP, PAPSS1, PCDHGC3, PCOLCE2, PDE3A, PDGFRB, PDZD2, PELI1, PGBD5, PGF, PGGHG, PI3, PIGZ, PIK3R3, PIM2, PLA1A, PLAC9, PLD1, PLXDC1, PLXDC2, PLXND1, POMP, PON2, POPDC2, POU2AF1, POU2AF3, PPARD, PPIF, PPM1K, PPM1L, PPP1R14A, PPP1R14C, PPP1R3C, PREX1, PRF1, PRKCB, PRKG1, PRMT2IP, PROK1, PRR4, PRRX1, PTP4A3, PTPRG, PTRH2, PTX3, RAB24, RAB27B, RAB38, RAB3A, RAB3D, RABGAP1, RADIL, RASA3, RASL10B, RASL12, RFX8, RGS4, RGS5, RHOV, RIPPLY2, RND1, RNF122, RNF144B, ROBO1, ROR2, RSU1, RUNDC3A, S100A2, S100A3, S100A4, S1PR3, SAT1, SCARA5, SCARF2, SCG5, SCGB3A2, SDC2, SDSL, SEMA4C, SEMA5B, SEMA6A, SERPINA11, SERPINA12, SERPINA3, SFRP2, SH2B2, SHANK1, SHC2, SHC4, SHISA3, SIDT2, SLAMF8, SLC12A2, SLC15A4, SLC1A4, SLC22A23, SLC24A3, SLC25A18, SLC25A45, SLC2A1, SLC40A1, SLC44A2, SLC46A3, SLC67A1, SLC6A12, SLCO2A1, SMURF2, SNAI2, SNAP91, SOD3, SORBS2, SOX1, SPN, SPNS1, SPON2, SPRY4, SRC, SSH1, ST6GALNAC3, ST6GALNAC6, ST8SIA2, STARD4, STAT5A, STING1, STK3, STOM, STON1, STON1-GTF2A1L, STON2, STUM, SUCO, SULF2, SULT1C4, SUPT20H, SUSD6, SYP, SYT17, SYT7, TAFA5, TAP2, TBCEL, TBXAS1, TC2N, TCEA3, TCF7, TCTN3, TDO2, TFF1, TFF2, TFPI, TGFB2, TGFB3, TGFBR1, THBD, THBS3, THBS4, TIFA, TM4SF19, TMCC2, TMEM171, TMEM204, TMEM273, TMEM45A, TMPRSS3, TNFAIP6, TNFSF10, TNN, TNS2, TP53INP2, TPPP, TRAPPC14, TRIB2, TRIM22, TRIM5, TSPAN1, TSPAN11, TSPAN12, TSPAN15, TSPAN9, TTYH1, TTYH2, TUBG2, TWIST1, UACA, UBASH3A, UBD, UNC5B, UPP1, VANGL2, VCAM1, VSTM4, ZDHHC11B, ZFR2, ZNF385A, ZNF550, ZNF703, ZNF711

Column: 41388_2018_400_MOESM8_ESM.xlsx-NotchHIF2_Genes_Nor-Genes_upregulated_2-fold_by_TMX-Notch_induction_in_normoxia_that_are_downregulated_at_least_1_5_fold_with_HIF2a_siRNA_but_not_HIF1a_siRNA
Caption: To assess how Notch induction of HIF2α affected gene expression globally, we activated Notch**1**  Supplementary File 1
Genes (207): A2M, ACP3, ACP5, ACSS1, ADA, ADAM22, ADAMTS15, ADGRA2, AIG1, AK5, ALG1, ALPK2, ALS2CL, ANKRD6, APMAP, APOE, AQP3, ARMCX1, AXIN2, BAALC, BEX1, BEX5, BOC, C1orf185, CACNG5, CAPS, CASP1, CCDC3, CCSER2, CD53, CENPVL3, CFH, CHAT, CHD9, CHRNA7, CISH, CKB, CKMT1A, CMKLR1, CMTM8, CNTNAP2, COL12A1, COL4A5, COL5A2, CORIN, CPZ, CREB3L1, CROT, CSPG4, CTDSPL, CYP2J2, DBNDD2, DDO, DDR1, DNM3, EDNRB, EFNB1, EGFLAM, EHBP1, EMILIN2, EML4, ENG, ENPP2, EOGT, EPAS1, FAM171B, FAM234B, FAM81A, FBLN2, FCGRT, FHAD1, FMO3, FMOD, FRAS1, FZD10, GFRA2, GNLY, GPC1, GPR153, GPRC5B, GRAMD1A, HES7, HEYL, HR, HSPA2, HTR1F, HTRA3, ID1, ID3, IFITM1, IFITM3, IGFBP7, IGFN1, IL2RB, IL31RA, IL33, IL34, ISYNA1, KCNK6, KIF1A, KLF5, KLHDC8B, KLHL2, KLK14, LAMA4, LAMB2, LAMP5, LGALS9, LRIG1, LRRC55, LYPD1, LYPD6B, MAOA, MAST4, MFGE8, MS4A4A, MS4A8, MYO1F, NCALD, NHERF1, NOTCH3, NPTXR, NPY, NR4A1, NXPH4, ODF2L, OGDHL, OLFM2, OLFML2B, OSBPL5, PAPLN, PCCA, PCOLCE2, PDGFRB, PIP5K1B, PLAC9, PLEKHH3, PLXDC1, PPARD, PPM1K, PPP1R14A, PRKCB, PROK1, PRRX1, PRRX2, PTK7, PTPN6, PTPN7, PTPRM, RABGAP1, RAP1GAP, RASL12, RIN2, RNASE1, RUNDC3A, S100A4, S100A8, SCARF2, SCG3, SCLY, SEC31B, SERPINA11, SFRP4, SFRP5, SIDT2, SIL1, SLC15A3, SLC16A4, SLC40A1, SLC44A2, SLC67A1, SLC8B1, SOX2, SPN, STIM1, STOM, STON1, STON1-GTF2A1L, SULF2, TC2N, TCEA3, TCF7, TCF7L1, TFEC, TGFB2, THBS3, TIPE3, TMEM150A, TMEM204, TMEM63A, TMEM63C, TNS2, TRIM22, TSC22D3, TSPAN11, TSPAN12, UNC5B, VAMP5, VAMP8, VANGL2, VAV3, VSNL1, ZFP36, ZFR2, ZNF280D, ZNF711, ZSWIM8
